Gene lists read by software from the paper's tables and supplementary files (Rummagene). Names were converted to human gene symbols, whatever the organism studied; row order is not kept.

Genes (26): SELENOM, SELENOK, GPX1, SELENOT, GPX4, DIO1, GPX3, TXNRD2, DIO2, GPX2, SELENOF, TXNRD1, GPX6, SELENOH, TXNRD3, MSRB1, ACTB, SEPHS2, SELENOV, SELENOW, SELENOI, SELENOP, SELENOO, SELENOS, DIO3, SELENON
Column: fnut-08-665855.nxml--Gene
Caption: of the manufacturer (Cat # RR047A, Takara). Primers for the 25 selenoprotein genes (see **Table 1**)  Primers used for RT-PCR1DIO1DIO2DIO3GPX1GPX2GPX3GPX4GPX6MSRB1SELENOFSELENOHSELENOISELENOKSELENOMSELENONSELENOOSELENOPSELENOSSELENOTSELENOVSELENOWSEPHS2TXNRD1TXNRD2TXNRD3ACTB

Paper: PMC8349979
